Paper: PMC11665559 (part 1 of 2)
Gene lists read by software from the paper's tables and supplementary files (Rummagene). Names were converted to human gene symbols, whatever the organism studied; row order is not kept.

Column: jciinsight-9-183889-s130.xlsx-Sheet1-Unnamed_1
Genes (627): IRF5, SLC30A7, ADK, PARP10, DNAJC1, ANKRD36B, CIT, EIF4EBP3, ADCK5, PTPRG, RARA, ZHX1, NAPG, PTRHD1, FAM162A, HPCAL1, ZNF165, DHODH, MFSD11, SDCCAG8, TRIP10, FMN1, ZWINT, SUGP2, IFNA2, TRMT112, ZNF48, SAMD13, CCDC61, GSTM2, MC1R, ELF2, ZBTB11, EME1, TAF1B, TTC32, MIIP, CHD1L, CABLES2, EMP1, EXOSC4, PCMTD1, H3C8, NDRG2, RAD51, MFAP1, AIDA, PTTG1, CHRAC1, PSMD7, SFTPB, ARHGAP24, NUFIP2, RASGRP2, ASNS, NRN1, ANAPC10, NME2, ASH1L, SACS, ADPGK, STRADA, SET, KIFC2, NAIP, COPG2, FAM90A1, GBGT1, NAA38, IL12RB1, APEX2, ZCCHC8, C6orf62, CASP7, ABCD2, CCDC78, SLC11A2, YWHAQ, EMB, SERTAD1, TM9SF1, RGS10, RPS26, KHSRP, FANCA, BLNK, EFCAB7, ZNF33B, SPATA1, RPRD2, ETV6, USP54, ZNF114, KLF13, TUFT1, LGALS1, LNX2, KPNB1, SMIM15, UCKL1, CDC25B, MGAT4B, TNPO3, HIBADH, WWP2, DCAF7, HPS4, GAS6, APEH, ANXA4, PPP1R11, STXBP5, HSPA4L, DYNLT1, FAM53A, RAB24, MARCHF3, ICE1, CYB561A3, SLAIN2, ASS1, RNF166, DOK2, ATXN1, PDK2, RNF5, HOMER1, TCERG1, FITM1, SASS6, PIK3CG, CERT1, PABPC1, KRI1, MSTO1, PUS10, UQCR11, UNC13D, NFATC3, CYLD, MON1B, LRMDA, SERF2, FTH1, AKR1A1, DHRS9, XPA, SRSF4, H2AZ2, ANKZF1, CAST, FOXP1, EXOC5, RAB3A, VPS29, ANP32E, MPHOSPH9, SLC33A2, TSC22D3, NAPSA, RNPEP, LRFN4, SUMF2, METTL21A, LTA, FGR, LNP1, DUSP6, PDE6G, CCR7, ORMDL3, MPG, OSBPL8, DDX23, SKAP2, GOPC, CHRNE, BMF, RALGDS, CD4, MPHOSPH8, PPFIBP2, ATF7IP, USP32, MARCHF2, USP49, CCDC33, HCN2, ACY1, KCNK17, TNFSF13, SMG6, TTLL5, H2BC11, SNX11, EFNA5, ARTN, CATSPERQ, ZSWIM3, FBXO31, HNRNPF, ZNF174, ATP6V0A2, CNST, ADGRE2, ERO1B, FAM133B, TTC39A, PTBP1, MEF2A, ISG20, TXNDC9, FAM111B, TIMM44, PNPLA6, ZNF430, ARL2, AOPEP, SLC39A9, USP36, MAF1, DCK, RB1, MIA2, NCSTN, IRF7, BCL10, AKT1S1, CDC25A, SNAPC5, MVB12A, ZNF184, NUCB2, H3C12, TXN, ENSA, UBAC2, ELOVL1, PFKM, TNFSF15, RNF115, UBE2D3, TFB1M, IFT27, SC5D, RACK1, GUK1, PDCL3, CRKL, GK, ZNF799, MRPS9, MDC1, ERCC1, SURF1, FZD2, DORIP1, RUMY3, ELF1, SLC67A1, P2RY10, NLRP3, TAGLN2, SH3BGRL, PSRC1, CCT6B, NREP, PGGT1B, MSGN1, APOBEC3F, ATP5MK, MTMR3, CUEDC1, SLC22A14, PPP1R7, MRPL40, SLC35A5, C17orf100, PBXIP1, ARHGAP11A, PTK6, RBM4B, MRNIP, RANGRF, CNIH3, SFT2D2, PSMC3IP, CTSC, BICDL1, INSM1, TMEM143, MFSD2A, TSPAN14, H4C8, CEP350, PRDX2, ZBED5, PSMB8, SBNO2, HDIP1, MBD6, FAM174C, EAF2, PEX26, GPX1, MTMR9, ZFAND5, ANXA2R, TMEM11, PTPRCAP, AHSA1, CASP8, CHML, TNFSF10, RAB40C, ZNF138, ATP11C, REV3L, KEAP1, RTN3, TRIP6, S1PR4, SKIL, RWDD2A, SOD2, RETNLB, SMPD3, PEDS1, ANXA11, SLCO3A1, BICD2, METTL25, H3C15, FCGR2C, CXXC5, NOTCH4, MLH1, KIF18B, HYCC1, MINDY1, CAPN1, NUF2, LDHA, IL4I1, CAMP, SIRT1, S100A2, TARDBP, RSL24D1, CD86, STT3A, NFE2L1, NEMP1, CD70, RNF223, GPR132, ZNF33A, CADM1, RBM39, PRDM11, NIBAN2, SIGLEC1, CUL4A, CDK14, PLA2G6, PIK3CD, WBP1, COX14, STIP1, SREBF2, ACYP1, MAGEF1, MAP1A, AARS2, IKZF1, IFNAR2, CHCHD4, FCAMR, DIAPH3, SPATC1, HMBS, RPS6KB1, RNASET2, HMGB1, CMKLR2, PAK2, APOBEC3G, GPBP1, SLC16A1, RBPJ, SMARCB1, DDX41, RNF44, ZNF564, PRCP, GPR160, NKD2, RXRA, SHMT1, COLGALT1, GCN1, RAB30, CTRB1, TUBB4B, TEX19, DAXX, HAUS5, FASTKD4, LRP10, SERBP1, SEMA4B, MACROD1, ZNF436, TEN1, NPIPB12, DTX4, DNAAF10, DTWD2, TM9SF2, E2F3, LMO2, MS4A5, BAZ1B, ZNF800, GTPBP6, CCNH, VPS35L, ABCC10, KIF21B, PHF8, TP63, C2CD2, THAP9, NAGK, ZBTB25, PNRC2, RTN4, PLA2G4A, ZNF718, DENND2D, ACP5, ACSM3, ATP6V0B, KCTD12, DSCAML1, NBPF8, TNFRSF19, CBFA2T3, PABPN1, SHF, DYRK2, POLR3E, PNISR, C12orf76, H2BC5, MON2, PDCD6IP, CSTF1, C4orf46, MED10, KLHDC9, TENT4A, LYPD8, POLG2, CLDN9, DIPK1A, SMYD3, CD82, DSE, BORCS6, SLC30A1, APELA, TMEM230, PPM1M, ITIH1, CBX5, POLH, CEP70, DCAF8, PGD, DAPK3, CCDC69, SMARCA2, ANAPC1, CEP164, SFT2D3, NCOA4, RAMP1, PHF5A, MPND, SLC15A3, TBCCD1, CEP131, SF3B2, ZKSCAN5, MAP3K3, ZRANB2, MEF2D, DDX42, FANCM, KLHL33, ITFG2, TRHDE, ZFYVE27, RPH3AL, VPS50, PLEKHG2, LILRA4, DMTF1, ANXA9, PLAUR, MSANTD4, NXT1, USP48, CDC7, BBIP1, PKN2, CXCR3, VMAC, SOCS1, CCM2, TPRA1, ABCC1, ECI1, ANG, ABCA7, CNOT3, TRAK2, KLRG1, ROR2, EEF1AKMT2, ZNF224, TCTA, ABHD18, PLEK, TOB2, FAM222B, TRIB1, MYLIP, COX7A2L, DENND4C, SRP9, ZDHHC24, FAM219A, FBXO48, BRI3BP, CTDSP2, COMMD6, CTDSP1, RBM27, STAM2, CAP1, GNAI2, ZBTB4, GNPTAB, ARNT, SP7, ORMDL2, RPAIN, FCGR2B, MMAB, ARHGDIB, EOLA1, RBM42, FSIP1, MYBPC2, HRH2, SP1, ARL17A, LRRC26, NADK, OGFRL1, UBR2, SLC20A1, ACTG1, GPR141, SEPTIN7, SLC25A35, TMEM45A, GABARAP, CLPS, ZNF675, PPFIBP1, BPGM, GHDC, NCBP1, QRICH1, MB, CYTH2, ID1, CEP128, FZD1, FGD2, LRSAM1, PCIF1, PMVK, METTL23, RMC1, CD164, SLC25A10, SLC12A4, POP7, BANF1, ATOSB, APOBR, ZNF497, MBL2, SLC25A45, ARL6IP6, KLHL4, GPR68, UBA52, BGLAP, BAZ2A, CEP85, RASSF8, RNF138, IL19, PTMA, MBNL1, PRRC2A, NSUN6, TMEM97, USF1, MILR1, SMAD2, CNN2

Column: jciinsight-9-183889-s130.xlsx-Sheet1-Unnamed_2
Genes (548): RUNDC1, SAFB2, VGLL2, WDR81, TMEM65, ANKRD12, SF3B1, ZNF93, HACE1, HEBP2, NOTCH4, SWI5, PPM1A, CHAC1, FBXO34, NFATC3, DOP1A, EIF2B2, CLDN9, HBP1, PIK3CD, SPPL2B, ARL3, MRPS30, DPY19L4, VDAC3, MSL2, GLRB, PRR7, TMEM198, FBXO25, CORO7-PAM16, DDX3Y, LMAN2L, NR3C1, ENO3, ACTL6A, JAG1, HLTF, TACR1, CTBP1, TSGA10, SQSTM1, SMAP1, NPC2, PDE4DIP, SEPTIN9, SNAI1, KLRF1, TACC3, RAB11FIP3, WASHC3, EPB41, IPO7, LMNB1, CHCHD3, SKIC8, PIM3, NAAA, CHCHD7, MAD1L1, MED7, SLC34A2, SLC60A2, PI4K2B, ZNF254, BTBD3, SLC25A32, RPUSD4, RASGEF1B, ASXL1, CYP2A6, RHEB, ING2, SSH2, FAM174A, MYL5, KIF9, CCP110, WIZ, TMEM170A, NGDN, POLR1B, TVP23B, DDHD1, PHLPP1, C1orf74, PRRC2A, IFIT3, E2F7, RSRC1, NEIL3, TSPAN17, METTL8, ARAP1, NPY, CCDC146, CISD1, SESN2, PHYHD1, CNOT8, GEM, ETF1, ATG101, EFCAB14, SSX2IP, DEF6, SAFB, CUTA, HNRNPA2B1, WNT7B, SINHCAF, ADD3, TESMIN, RAB23, NCAPD3, RAB11FIP4, OSBPL9, DYNC2I1, LSM14B, CELF6, B9D1, SKA1, EAF2, PPP1CC, CFAP99, HINT1, CKAP5, CCDC112, DDA1, MYADM, SLC25A42, GBF1, HNRNPF, DNAH12, ZBED4, C2CD3, TTC4, WBP1, QTRT1, RASGRP2, ETV7, LCK, AGA, CLIC1, ARHGAP27, CPEB2, S100A7, PRPS1, CKS2, TNFRSF11B, IBA57, FAM149A, UGGT1, IL12RB1, HDAC11, AXL, TEX22, BASP1, DAPL1, CYBC1, ERCC1, TACC1, CEP112, TSNAXIP1, ANKRD27, MCCC1, VCPIP1, INKA1, SETD7, HIF1A, CDH23, KCNK10, KLK4, GK, GTF2H1, SEMA3F, TRAPPC8, MTMR14, SLC2A10, ZNF837, SPAG6, GSPT1, SDR39U1, RUBCN, PRKCA, HS3ST1, PDIK1L, CHRNB1, AMPD3, SLC16A3, TNFRSF21, HMGB2, DLG1, TMEM123, DDIT3, NBEAL1, CCSAP, CCDC93, TMEM170B, AZIN1, CLASP2, PTGES3, AP1S2, SKIL, TRMT112, TUBGCP2, EXOSC5, AKAP1, COQ6, CCNB3, MSH2, RNASET2, HENMT1, ABHD14B, ZSCAN10, MCF2L2, AP2M1, ARMC10, KATNB1, FANCF, FADS2, MAFA, SLTM, UBB, QSOX1, FMO4, TOMM40, HSPA2, DDX24, SUSD4, STX2, TRNAU1AP, TSSC4, THOP1, DDX55, OAS2, NAGK, SAMD14, BCL2L13, SESN3, JMJD1C, HAGH, MROH1, SNX25, ABCD1, SNX10, C10orf143, DOLPP1, KLLN, PHKG2, EDC3, RPN1, ARHGAP26, LTBP4, CACUL1, AVIL, UPF1, LTV1, IKBKB, SETD2, LILRB2, MAP2K5, BCO2, ULK4, SLX4IP, CUL5, DYNLT2B, SLC22A11, CAMSAP3, TIPARP, PWWP2A, KLHL32, NBAS, LIN37, LUC7L2, SMG9, C1orf198, UBE2C, CYP1B1, ZFAND6, LMBR1, TRAF1, CYP2W1, PFKFB2, TTC6, ASNSD1, PCM1, MTMR12, AGO3, SAMTOR, MYO1D, MPG, GAPT, BRME1, ZC3H12C, ING5, ADAT3, LIAT1, ALG1, KRT80, FUZ, AK4, CDAN1, ANTXR2, TAPT1, CD79A, TSC22D4, WDR4, FBXO15, TSEN34, SETD3, KLHL22, DNAJC27, IGF2R, CEP295NL, CDCA4, SRPK3, NUDCD2, IQSEC1, PCLAF, TMEM53, ABTB2, VPS26A, TMED10, AASDHPPT, EEA1, P4HA1, CDR2, ERP29, SSBP2, JPT1, STX4, ASCC2, MPRIP, LIPA, ZZZ3, SNRK, XKR5, REEP2, DAP, MIB1, HNRNPM, DCAF6, PTPN6, LONP1, ITGAM, ACBD5, ARHGAP25, CORO1C, RBL2, GLB1L, ZNF367, LAX1, WDTC1, RRM2, ST8SIA4, YTHDF1, BTRC, TSPOAP1, CCDC15, AP1M1, MYO18A, SLBP, PGA3, NCKIPSD, TFG, LDLRAD4, RAB37, NDUFAF8, KCNA2, KCNJ18, ADAM17, SEPTIN10, AMMECR1L, GMNN, MDM4, C11orf71, PSMD8, ZBTB35, BHLHE40, LIPG, HMGCR, ATP2B4, SENP2, SNX5, CLIC5, HSPH1, RGS7, PIM2, CABP4, GOT1, FBXL14, RGL4, PPP1CB, TMEM186, LRPPRC, LMF1, NUCKS1, TAF7L, MYO5A, LIN7B, KAT6A, C12orf42, ACOT12, CTNND2, PREB, EPHX3, KDM2A, MXD4, GALR1, PARD6B, ZMYM6, ATP8A1, RNF169, SOCS5, TSPAN15, CDC45, ELL, ZNF692, SYNRG, LRRFIP1, SERPINE2, CIMAP3, NUDT16L1, DAAM1, CALM2, CAPNS1, KCNA3, ARL6IP6, PGM3, NCAPG2, CLBA1, ZNF646, TMEM50A, MRTFA, IFIT1, MAZ, OGFOD2, SACS, RPL15, CRELD1, ZNF747, KLHL42, RBM38, HYI, TRIM50, SPDYE17, C1GALT1C1, MEF2C, INSC, TCIRG1, TRAM1, DOCK2, PHF20, TRAPPC3, NOMO1, CENPC, NLRC5, SVIP, PRSS53, COX17, MYCL, ZCCHC2, STAP1, SDHAF2, DIPK2A, VAV1, YARS1, GTF2I, SLC15A4, C2orf69, ZNF25, TTK, RAB39A, CNOT3, TTBK2, GADD45A, MED31, MIF, CWC25, CNDP2, LZTFL1, QTGAL, MOSPD1, MEX3C, MYBPC2, MND1, BCAP31, LMCD1, MDC1, PON1, SLC3A2, ZNF569, TNNT3, CYP19A1, ZBTB44, TBL1XR1, GZF1, KASH5, BBS12, DYRK1B, IRF3, SRSF1, TBL2, NOMO3, BBS9, MIS18A, C7orf57, CTH, TXNL4A, DMAC2, STIL, ATF6B, VEZT, COQ8B, ZMIZ1, TNPO1, CEPT1, PIGP, BBIP1, ZDHHC9, NDUFV3, GPR108, WDFY4, DDHD2, C1GALT1, ELL3, KDM8, RUMY2, GRK4, BIN2, SLC25A51, COQ10A, CHMP4B, RANGAP1, ARPC1A, SLCO4C1, CD96, CPLANE2, LRRIQ3, CD3G, ATAD3A, PLSCR1, KBTBD8, HID1, ACOT7, UGP2

Column: jciinsight-9-183889-s130.xlsx-Sheet1-Unnamed_3
Genes (331): SLC43A2, GALC, KCNQ1, BRF1, PHB2, TESPA1, AKAP11, GAN, SLAIN1, ZNF10, AP1G1, OXCT1, ARMCX5-GPRASP2, GINS1, FRMD5, N4BP2L1, TBC1D22A, TDRKH, ARSB, ERAL1, SLC1A5, PDXP, CMPK2, RABGGTB, MED21, PRPF18, CCDC97, SLC35A3, CCDC90B, DSP, FXYD2, PI16, SLC67A2, WNT5B, NIPAL3, REPS2, SEPTIN11, LCOR, TRAF1, LRRC8D, PGAP4, CMTM3, EPS8L2, SH2D5, SLC46A3, TMEM243, MPRIP, KRT85, F2RL3, NR3C1, FRMD4A, RPL35, SFTPA2, NR3C2, MYL12A, VEZF1, SNTA1, SLF2, ZNF286A, NSUN6, FBXO10, AFF1, RNF11, CALN1, IFI6, RPRML, CSAD, UBE2F, ANGPTL2, DSG2, DNAI1, MRGBP, EPN1, RSL1D1, L3MBTL2, BBS4, RELT, AMMECR1L, CRY2, AVL9, PSMB5, EIPR1, ZNF571, NCOA1, ASAH1, TCF4, ARL11, ARHGEF1, NSUN2, IL19, ZNF80, ME3, SP7, ZNF124, OST4, SALL2, CUZD1, TSEN2, ATXN3, ENDOV, PFKM, MYL11, TERF1, RTKN2, PACS2, ZNF23, RPL19, MED12L, CYTH1, SERGEF, PRELID3B, HCFC2, TWSG1, FGFR1OP2, ZSCAN26, TGFBR1, PEG3, PRDM11, TMTC4, PRPF40B, ZNF506, CD36, OR6M1, CHURC1, ADGRB2, CFAP68, MRPL51, RPA2, RUNX2, CTDNEP1, DEAF1, LSS, GRAMD2B, TBC1D2, MMP15, ADNP, GADD45G, ZNF148, SLA2, CYP2R1, GCA, LUC7L2, SETX, ODAD4, ONECUT2, NARF, CDK2AP1, CCPG1, DBNDD1, TMCC1, BSDC1, RNASE6, REV1, NDRG1, CEP170B, NMNAT3, FRRS1, TNK2, RABGEF1, GALNT6, SNX16, KRT13, ZFYVE16, GALNT2, IFNAR1, BMF, RNF40, USP3, REM2, RHBDF2, SYT16, RASEF, ZNF557, FCSK, UNC93B1, ATAD1, PCBD2, NINJ1, TBL1X, TOM1, KICS2, NFYC, SLC16A10, CUEDC1, SH3PXD2A, ZNF302, POLL, NKG7, NFKBID, MRPS26, AMBP, CHD9, TTC39C, SCO2, ARHGEF7, EIF2B4, CBX5, IL4I1, USP40, CLPB, PLEKHA1, YTHDF2, CISD2, TTC23L, ITGAL, JKAMP, SPICE1, ARHGEF3, DCLRE1A, DUSP2, DGKZ, POMZP3, ATP2B2, GHRL, ADO, SPECC1, TXNL4A, RNFT2, AUP1, GAREM1, CELF2, PLD6, RCL1, ARAP2, PARP6, DDX50, PSTK, IAH1, CCDC191, KIF18A, RPL27A, KIAA0825, KCNA5, CRNKL1, NFX1, CENPM, HSPA5, FKBP1A, CPSF6, PGAM5, PPP1CB, NR2C2AP, FAAH2, SERPINB1, F8A3, SFXN5, MRFAP1L1, MCFD2, TBC1D8, SC5D, RABL6, CEBPG, TTPAL, BMP8A, OCIAD1, RNF44, LSP1, FA2H, AIG1, POLR3D, THOC6, MFAP4, ACVR1, NAA20, LRRC43, ADARB1, RAVER1, ASPH, C1orf174, CDK6, ALG1L2, WNT7A, VRTN, BCAS4, GCSAML, IDE, SLFN11, CTRL, CENPL, NPIPB9, FAAH, NUP210, SLC19A1, GMPPB, INAFM2, OAT, EVI5, NHLRC4, DIPK1B, ABCA5, NPEPL1, N4BP2L2, CARD8, NSG2, NBEA, LONRF1, TET3, AMIGO3, TRADD, EVC2, OVCH2, TRIM52, POLR2L, AKAP3, MYNN, TPD52L1, GZMA, PLA2G4F, CALHM1, MAP3K8, CEPT1, MCM9, PREB, RPLP1, MS4A6A, PDP2, CCDC59, RBM22, WBP1L, COP1, FRMD4B, SINHCAF, AEN, AVPR1B, PKM, DTX2, TBPL1, RNF181, BRD3OS, MAGEH1, RGS12

Column: jciinsight-9-183889-s130.xlsx-Sheet1-Unnamed_4
Genes (379): RSU1, EEF2K, CYRIB, HSPBP1, HEMGN, COX20, TEDC1, IGFBP7, KAT7, ATP8B2, LARP4, PSIP1, OSM, ANKRD36B, UBE2S, MRPS11, RUFY4, KBTBD3, CANX, AIM2, C12orf57, DMXL1, ZNF583, CYB5B, ZNF394, FKBP14, KMT5A, SCYL3, ALKBH5, DAXX, CENPM, ZNF292, CDH17, TLE6, RPL18A, SF3A2, FIP1L1, PAF1, ARMC6, DPEP1, TNPO3, TMEM59, SLC9A7, ICAM2, TOGARAM1, GEMIN7, PRKAB1, SCAF11, CNR2, SRSF3, SKA2, COPS3, ACTR6, SHQ1, SNX3, CCM2, DHTKD1, NME7, CITED2, EBAG9, CSNK1A1, SSR3, EIF2B4, C1QTNF3, ERN1, ATRNL1, MMS19, SLC6A6, CDH15, RUVBL2, DCLRE1C, ZNF775, ZBTB3, TAF1, MIEF2, ABHD2, TATDN2, SLC25A19, TYMP, METTL21A, CAPNS1, GSK3B, H2BC3, P2RY6, UBP1, PUS10, ARAP1, MORF4L2, GDI2, RFX5, CENPF, CDCA7L, CA11, UQCRC2, PHOSPHO2-KLHL23, C11orf24, DNM2, SLC26A6, PANK4, CFLAR, PIK3AP1, ZNF627, ANKRD28, TMEM184C, TSACC, RBIS, BRF1, NHSL1, POR, SLA, PLOD3, SLC1A4, AARS1, RACGAP1, PLAA, ARL6IP1, THAP8, CUTA, UNC45A, ATG4D, CD84, MTRR, PRPF40B, STX7, BMP2K, UMODL1, POLR2H, ACTR1B, PTPN1, ZC3H10, TXNL4A, TESK2, SWT1, IFT122, RHPN1, RNF139, DIXDC1, CD99L2, YY1AP1, ZNRF2, PITRM1, EIF4E, PTGER4, HIPK1, OS9, FAM222B, MRPL11, TXLNB, RTN4, MYL11, MRPL38, NUBP2, CNOT1, PPM1G, MICOS13, SLC2A8, HOMEZ, CTSG, UBA1, TRIM22, CDK5RAP3, TGIF1, CNNM2, RRM2B, ABHD10, HES6, TMBIM6, TCP11L2, SESN1, NAA60, PSMB1, GOLGB1, SAMHD1, PRRC2A, GSK3A, KLF13, PLK3, RALGDS, KLHL27, DUSP10, CDV3, VPS26C, ERLN, POLR3B, G3BP1, SPN, ZNF200, MFNG, DUSP7, SBNO2, CCER2, ZNF789, CSK, RFWD3, NOMO3, OARD1, GPT2, COPZ1, BRD8, FARSB, STK40, FOS, RBL1, PRMT1, CFAP20, EGR2, CHRNA1, TMEM60, KRI1, BLOC1S3, NIBAN3, COX8A, KIAA0753, NPLOC4, RANBP3, RABAC1, CDKN2C, ACOT7, YIF1A, ARHGAP35, ZNF443, PRDM2, DERL3, B9D2, CNOT2, COQ10B, SIRPB1, BUB1, HDLBP, PCNX3, MARCHF6, RAB3GAP2, GNA12, RBBP4, FBRS, RBM14-RBM4, GPBP1L1, POC1A, HNRNPUL1, STK38, C9orf72, RNF4, MYADM, CEP170, RUNX1, FBXO24, LMNB1, PQBP1, MORN1, CAPRIN1, MAP4, NCOA7, LARS1, PPM1B, PPP2R3C, ARRDC3, SDCCAG8, HEMK1, WDR55, ALG2, VPREB1, TRAFD1, FAM167A, RFX1, SNUPN, EEF1A1, PCNX4, U2AF2, GRK6, SDHAF3, RUMY1, CFAP251, SLC39A1, ACOT13, MYH9, ATG4C, ACBD5, VMA22, SH2B2, JADE1, PSMG2, HSFX1, TFAM, DCAF11, CLN3, TCAIM, GSTO2, HNRNPA0, RPL10, AKTIP, ORC2, THOC1, ATG2A, SPATA2L, CTNS, TOR3A, CD55, SRSF10, ZFYVE26, ANKRD36C, ETV1, CDK2AP2, ALG3, PLAGL1, CHCT1, MTMR4, DTL, ORC6, COPS7A, NDUFB11, FPGS, NUBP1, UVRAG, MTHFD2, GEMIN2, G6PD, FBXL19, FBXO41, INTS9, ANKMY1, NEU3, RPS19, CDC20, PCF11, NOMO2, PSMB8, TAGAP, CATSPERG, CGGBP1, SLC25A23, ARRB2, CBX5, SH2B3, LPCAT4, MIDEAS, PACC1, NDC1, PEX16, SEC16A, TMEM187, ZHX2, SPTBN1, RUMY4, SAC3D1, GFI1, HDGFL2, IL6R, WDR81, GPN3, HSP90AB1, DOCK10, AP4B1, FHIT, ZBTB5, POU2F1, LMAN2, SDE2, IDI1, LYRM7, DENND4A, CD300LD, CTDSPL2, TEX261, INIP, CCDC88A, DIABLO, MLEC, ANKHD1, PSMB3, KDM4B, PRKCD, ERI3, NAPA, IGLL1, TAB2, ABCB8, DNASE2, NUCB2, UXT

Column: jciinsight-9-183889-s130.xlsx-Sheet1-Unnamed_5
Genes (111): TGFBR2, ARHGAP24, SIMC1, API5, CDC14A, SLC25A24, NIP7, PTGES2, SOD2, APRT, ZNF774, MUS81, ZBTB18, AAGAB, TRAPPC3, GRB2, APBA1, TRAF4, LRRC8D, FBXO4, EHBP1L1, ICAM4, ATAD2B, MVP, SMARCC1, STK17B, NPC1, EXD2, RUBCNL, HCLS1, SLC25A38, USP22, PKM, SLU7, SUCO, TIMM10, ABHD12, C20orf203, BIRC3, PISD, KMO, JMJD8, NHERF2, HNRNPLL, MTHFR, PRMT7, LAMA5, BTAF1, RNF121, MBLAC2, MOB3A, PROSER1, NR4A3, SYTL3, CTC1, PHF11, DEDD, ZFAND2B, TRMT10A, TEF, SLC38A1, PFN1, STAMBPL1, DNAJC25, PRDM10, B3GALT2, SMIM13, CMKLR1, SCAI, CYP51A1, SH3TC1, MGAT5B, PIK3CB, TLCD1, ZDHHC21, DNAJB2, RHOF, SAXO1, USP19, CNDP2, SNU13, PLEKHM1, KDM4A, IFIT2, SLC35B1, TRIM2, VCL, ZC3H7B, ATG101, ERMP1, MYEOV, CENATAC, ATP5F1B, BORCS5, STAM, MAP2K3, RPA3, LRRC47, BBS10, IL21R, NBEAL2, KLHL21, PTPN7, PBRM1, GAL3ST4, NFE2L2, HELZ2, RASSF1, TPCN1, IRAK4, TM2D1

Column: jciinsight-9-183889-s130.xlsx-Sheet1-Unnamed_6
Genes (112): FZR1, ZNF438, PICALM, IRF8, TSTD1, PLEKHM1, FAM161A, AREG, NIPA2, AK9, ACSL1, FOSL1, GCA, ABLIM2, TRA2B, DOP1B, DHFR, BCOR, KLHL6, CEP85L, MTMR1, DEPP1, GCH1, TCF4, TRPV3, OCIAD2, PCGF5, STX18, B4GALT7, TKFC, IL17RA, LFNG, ADGRG1, COMMD10, PLBD2, SETD9, PRXL2B, CSRP1, PLSCR2, REXO5, SFTPA1, TRPM2, PSD4, PRMT2, RASA1, TAF10, ZNF20, KLHL26, CEP68, RNF186, ZNF805, NUGGC, NOMO3, GSTZ1, SVIP, PARVG, MYMX, PDE8A, DLG2, ZC4H2, JAML, RSPH1, DDIAS, WAPL, SLC35A2, FICD, GNB5, KMT5C, SEC22A, PXMP4, B4GALT3, SIRAL2, ODC1, CEP19, FBXO11, MX2, AHSA1, NUDT6, NSFL1C, ING5, EFR3B, ZNF451, TMED5, UBFD1, TENT5A, NTRK1, TIGAR, CBX1, CCDC183, NCKAP1L, FOXS1, USP14, LTF, ACAD8, ZEB1, FAM47E, ALCAM, CENPU, DYNC2H1, SLC47A1, GTF2H5, PPP2CA, CHEK2, PMFBP1, ENPP2, HERC5, ABCA2, TGFB1, SMKR1, SCD5, DDIT4, RBM38

Column: jciinsight-9-183889-s130.xlsx-Sheet1-Unnamed_7
Genes (349): PTPN6, WWOX, AKAP10, EGR1, SH2D3C, FAM76A, EPSTI1, LRRC34, ZP1, DTX2, NDUFB7, FLT3, ISG20, EPHA1, GSE1, SNX20, FYTTD1, PPM1J, SLC35E2B, REPIN1, MDM2, JPT2, SFR1, MAU2, ACBD5, CDK19, MAD2L1, VAMP1, CRYZ, ESR2, MTIF3, HACL1, HNRNPH3, RAB18, MS4A4A, ZNF276, EXOC6, MFSD12, OGG1, LNPEP, C11orf91, EZR, STARD10, RPS29, RAC2, FYN, VSIR, FAAP100, FKBP5, GGA1, TMIGD3, PAGR1, TM7SF3, KAZALD1, AKAP3, PPM1K, CIDEB, HSH2D, PUM2, CNIH2, MBD1, ZNF700, CIITA, PLCXD2, COXFA4, ZP3, SCPEP1, CLTC, ATP13A1, MAPKAPK3, ST8SIA1, FADD, GADD45B, AK1, MXD3, CYBC1, CCDC6, EIF4G2, VRK2, MISO1, HSD17B7, MEF2B, ZNF101, MYBPH, HINT2, CLIC3, C12orf75, PTCRA, GOLPH3L, E2F2, NIBAN3, PANK4, TREM2, ENTPD6, IRAG2, CCPG1, HIRIP3, TACC1, CCDC87, MGAT5, CBFA2T3, PSMA6, ADGRE5, LASP1, ERCC5, MSL2, APBB1IP, TRAF1, SH3KBP1, ATP8B2, CAPG, RPL36AL, UCHL5, STT3B, CDKN1A, ETV5, GAB3, PFAS, CDC42SE2, BAZ2B, PRDM1, AP3D1, TIFAB, CAB39L, AP4S1, EHBP1, PACRGL, RASGRP3, MAP2K3, CNOT11, KDM4C, RNF125, LETMD1, TRAPPC8, PRR14, RBM6, CBLB, CDCA3, NFE2L2, PARVB, SCAMP4, ZBTB18, DPEP2, PIAS4, TNNI2, DFFB, LSP1, TARBP2, KCNN3, OSGIN2, TRIM41, PIGU, DDX11, TRIM37, CFAP298, BTF3L4, TRAPPC9, NDUFS6, HS3ST3B1, ATP8B3, CLN6, GORASP1, SERPINE1, TMEM39A, CORO1C, HTR3A, CEP152, LRRC1, SLC25A26, PTGES3L-AARSD1, RGS16, CXXC5, BICRAL, RCAN1, RASSF1, YPEL1, TAPBPL, P4HB, TEDC1, ABHD11, ATP6V0C, MSANTD1, MAD2L2, ELMO2, RABGAP1L, CLIC4, FXYD2, USP33, POMT2, THAP1, NUMBL, NUP88, JAZF1, NCF4, SECISBP2L, PAAF1, TAGLN2, PIK3R5, RNF19A, UPF3A, CALR, UFSP2, ANKRD53, ELMO1, RUFY4, LIME1, VKORC1, NUP62, MED26, MOB4, BRI3, ARHGAP15, ANKRD18B, PRCC, DGKZ, ARL4A, BANP, CXCR4, IL16, ACBD4, ADA2, FHIP1A, DENND4B, DEF8, PTPN23, ECT2, PPOX, LRRC14B, STAT5A, SGK3, CD68, SYPL1, WIPI1, DYNC1H1, SEMA4B, RALGPS1, NUDT22, JMJD1C, MRPL34, SGO2, CCDC159, TUSC2, ARHGAP4, ANKRD33B, YPEL5, RNF32, VPS13C, ANTKMT, TRMT61B, ARHGAP24, CARHSP1, ARSG, CLCN6, PTPN4, NARS1, TP53BP1, UHRF2, HNRNPL, MGAT1, EHD1, KCNAB2, R3HCC1, GINM1, MAPRE2, CLEC4C, TAB3, AKAP19, LY86, ARF3, NDUFAF3, UBALD2, RNF149, ZNF383, CEP250, PPP6R1, VAPA, F3, SRP19, VOPP1, AMPD3, BCL2L1, NELFA, PLAC8, SLC39A6, TFAP4, POLG, FCRL6, RIOK2, SYVN1, MOSPD3, GLRX, ZSWIM9, ALDH3B1, RGS14, PPP1R16B, MARK2, TTC13, TLR9, ANK1, CAGE1, GPR39, CPEB4, MAP3K14, AFF3, SLC9C2, IQGAP2, CCNB1, DEDD2, CXorf38, APOL2, ARK2N, RAC1, WNT10A, ACOT7, CD2AP, GUCY2D, PIGM, UCP2, LY75, DNAAF8, NBPF12, FAM178B, PPM1L, H6PD, TREML2, TPGS1, MAP2K1, ARMC5, USP4, HERPUD1, NUDT17, KANSL1L, SLC38A10, HNRNPC, SYK, TNFRSF17, PEX5, RPS6KA2, TSPAN13, DOCK8, BIN1, F11R, KLHDC3, SERPINI1, ZRANB3, WDFY4, PLAAT2, SGTA, RIN1
